Paper: PMC7564582
Source: Rummagene, which extracts columns of genes from supplementary tables. Genes are given as human symbols even where the study used another organism, and not in the table's order.

Column: cancers-12-02435.nxml--Interacting_Partner
Caption: caused by these drugs on SKOV-3 and non-cancerous ovarian IOS-80 cells is shown in **Table 4**  Comparative effect of treatments on gene expression in cancerous (SKOV-3) versus non-cancerous (IOSE80) ovarian cellsGENEHMGB1HMGB2MIEN1NOP53
Genes (11): DAG1, COMMD1, RSF1, TBC1D25, ZNF428, RPL29, C1QA, PCBP1, TGM2, ZFR, MIEN1

Column: cancers-12-02435.nxml--Gene_Name
Genes (23): ATF7IP, ROCK1, HMGB1, KRT7, C1QA, BCCIP, TGM2, DAG1, TBC1D25, RSF1, UHRF2, HMGB2, U2AF1, AKIP1, MIEN1, ZNF668, PCBP1, RPL9, COMMD1, DYNC2I1, NOP53, ZNF428, ZFR
